Paper: PMC10680302
Gene lists read by software from the paper's tables and supplementary files (Rummagene). Names were converted to human gene symbols, whatever the organism studied; row order is not kept.

Column: 12866_2023_3112_MOESM18_ESM.xlsx-SUPPLEMENTARY_TABLE_S13-Supplementary_Table_S13_Primers_used_in_this_study
Caption: b2m, and Hprt1. The list of primers used can be found in Additional file **18**  Additional file 18: Supplementary Table S13. Primers used in this study
Genes (16): CCL2, CLDN1, CLDN5, CXCL8, IL1B, MUC2, MYD88, NOS2, OCLN, PTGS2, TJP1, TJP2, TLR3, TLR5, TLR9, TNF
